Source: Rummagene, which extracts columns of genes from supplementary tables. Genes are given as human symbols even where the study used another organism, and not in the table's order.

Genes (9): SLC40A1, FTH1, SLC38A1, ACSL4, SLC1A5, ALOX15, SLC7A11, GOT1, SOD1
Column: 41419_2022_Article_4927.nxml--Target
Caption: can easily induce the activation of the NRF2 pathway by inhibiting the expression of Keap**1**  miRNA associated with ferroptosisSOD1Foxo3aNOXALOX15ACSL4SLC38A1SLC7A11GPX4, SLC7A11SLC1A5Keap1Cullin-3FPNFTH, DMT1GOT1FTH1

Paper: PMC9187756
